Gene lists read by software from the paper's tables and supplementary files (Rummagene). Names were converted to human gene symbols, whatever the organism studied; row order is not kept.

Genes (9): CGAS, DIPK1B, DSP, EGFR, HOMER2, ICA1, PANK3, SLC39A3, TTYH1
Column: pone.0028138.pdf-4-Unnamed_0

Paper: PMC3223234
